Paper: PMC6757061
Source: Rummagene, which extracts columns of genes from supplementary tables. Genes are given as human symbols even where the study used another organism, and not in the table's order.

Column: 41598_2019_Article_50140.nxml--Name
Caption: manufacturer’s protocol. The relative fold change in mRNA expression was calculated using the 2−ΔΔCt method3**1**  SYBR green primer sequences used in current studyACTNBIGF2BP2GADD45AGADD45BRAD51PLAUE2F1E2F2CCNB1IL-6BCL2BIRC5
Genes (11): RAD51, E2F2, BIRC5, CCNB1, PLAU, GADD45A, IL6, IGF2BP2, GADD45B, BCL2, E2F1

Column: 41598_2019_50140_MOESM5_ESM.xlsx-Sheet0-supplementary_table_5_Upstream_network_analysis_based_on_differentially_expressed_genes_in_MDA-MB-231_cells_treated_with_PTC-209_and_IPA_analysis
Caption: RABL6, MITF, RARA, TAL1, AREG, E2F3, FOXM1, ESR1, ERBB2, and E2F upstream regulators (Fig. **5**)  supplementary table 5
Genes (38): EFNA3, NONO, IL1A, KMT2D, CIP2A, MAX, STAT1, CAPN3, NANOG, IFNB1, NR4A1, IDO1, KDM5B, SREBF1, TGFB1, OSM, VHL, MNT, ATF4, EFNA4, ERG, PRKCE, PRKCD, MMP14, NDRG1, TRAF6, NUPR1, EFNA5, CBX5, CHUK, SMAD4, EGFR, SMARCA4, ZBED6, EZH2, GNE, SOCS1, TRIB3

Column: 41598_2019_50140_MOESM1_ESM.xlsx-Up_PTC-209-Unnamed_5
Caption: affects cancer cellular and functional processes, we performed global mRNA expression profiling on the MDA-MB-23**1**  supplementary table 1
Genes (1928): SLC39A9, CHRNA10, ID1, LUC7L, TERF2, SH3YL1, EXOC7, ZFYVE28, ABCC6, IFI27, DOK3, SYT17, SPEF2, DDX60, DRC8, ARRB2, ABHD17B, FBLN5, DYNC1H1, ABLIM2, PYGB, ST8SIA4, FOXD3, OGDHL, MEAK7, PCBP4, KIAA1217, NRBP2, PSD4, MYO1F, NGFR, CDKN2D, NRP2, CCDC154, P2RY6, SERTAD4, ZNF568, ZNF678, SOD2, F2, HBS1L, DKC1, NDUFA13, CT47A11, FAM234B, HLA-DRB1, CENPH, AMDHD1, SHTN1, BCL2, TNFRSF6B, CCDC157, KHDRBS3, SCX, ZNF442, GGTLC1, LRRC3, CHRM3, UTP15, OXT, CTNNAL1, IP6K2, RIMS2, MSI2, MTSS1, RBBP4, WASHC2C, IL13RA2, PC, MYOM2, CSPG4, ADAM11, ZNF880, SPEG, UBE2D4, GPT2, ZNF703, SUOX, AGL, MBOAT1, CASD1, AARD, COX11, ATP9A, CHAC1, GADD45B, PSAT1, RPL37, DYNC2I1, TMEM62, THBD, BLOC1S5, PURB, RORB, FAM110A, ATP13A3, UGT2B10, PDZK1IP1, ADH1C, MUC5AC, RBM22, SPTLC3, GBP2, USB1, SAMD8, FAIM, NMT1, ADGRF1, LIMS2, CERCAM, CASP10, TRIM63, NUFIP2, GREM2, BCL7B, CST6, KLK1, GLS, CARD8, NOSTRIN, ARHGAP42, BPIFA1, NICN1, ZNF644, ARC, NADSYN1, EHD3, LACC1, TBCB, CYP3A7, PDE11A, UNC13B, NLRP1, POMP, FBXO25, DNAJC8, B9D1, ICA1, FN3KRP, DCTN3, WFS1, PAN2, ZNF682, PTPRS, FAM86B2, XDH, NR4A3, ZBTB10, SAT1, CALHM3, GIT1, RAB11FIP2, SLC1A7, PLEKHN1, ICAM4, CFHR3, SLC39A8, VCX2, MR1, CENPI, HORMAD1, FGFR1OP2, ZNF488, CLDN11, MAGED1, TRANK1, SIPA1L2, TSPAN8, PAPPA, BCL2L11, NOTCH4, SLC43A1, SLC1A1, SRGAP2, RAD54B, TUBB, PTBP2, KLHL14, EDN2, FRAS1, PAFAH1B1, COLGALT2, ITFG2, DSG2, LAMA4, DRD5, COL8A1, FBXO10, TOB2, PID1, SH2D3A, RAD51B, EPS8L2, CRLF1, EID2B, UBAP1L, KLF8, WNT7B, ALG10B, TMEM163, RNF149, DHX33, B4GALNT1, TMSB15B, SHMT2, PYGO1, ATP10A, MRPL17, B3GNT7, ANAPC16, RSPH1, IL1B, GRK4, HMBOX1, ZYG11B, DESI2, HBA2, HUS1B, ALDH4A1, NOXA1, LMO2, CHST2, MAPK1, HS6ST3, RHBG, ZNF44, FKBP4, NDRG1, SUPT3H, KRR1, CFAP144, XIAP, HFE, ARRDC3, SAP25, MAFB, ATL2, COX19, BID, NOL4L, C10orf90, C10orf95, NPR3, EEF1A2, PDLIM7, IDH3G, EXD3, YWHAE, MTMR4, FHL3, MTHFD2, ATF5, C8orf33, PACSIN1, COG7, GPATCH2L, PCBP2, UBE3B, S100A3, ELF3, PRTN3, ZNF669, SERINC5, RNF220, EAF2, TTC9C, FAM220A, ELL, PECR, CHST6, CEP120, CCNG2, SPINT1, KLF10, ZNF670, SLC49A4, RNF113A, CUL7, ZNF850, CFD, PLTP, SPC24, LAMA5, GPR162, BTBD7, FEZ2, MARVELD1, CSTF2, GPRASP2, MMACHC, ANXA6, PALM, SEMA4F, RNPC3, SOST, PCDHB16, RALY, TMEM61, ATF7IP2, ZNF136, HMGB2, TFB2M, SMKR1, ITPRIP, LYG1, BRSK2, ATOH8, NPEPL1, FOXRED1, CYB5R5, SCARF1, OBSL1, KDELR3, D2HGDH, ANKRD10, GPRIN2, ZC3H12A, AP1S3, OPN3, ACTA2, ARPP19, DENND2D, TRIM11, UCN2, CORO2A, EXOSC7, TMEM45A, FBXW4, LDHD, ORMDL2, EGLN3, NDFIP1, SRGAP2C, FRMD3, FAH, ARSG, ILK, TTC9B, GPC1, NR1D2, KLHL27, LCA5, NEK3, CTNNBL1, AQP3, PPAT, ZNF280C, EFEMP1, ZNF569, RIOK2, PGAP1, FA2H, BPNT2, COL4A5, SHLD1, FOXRED2, CHD4, CRABP2, BRME1, TEP1, NUPR1, INKA2, GARIN5A, SLC38A1, NOG, HYCC2, ENHO, DHRS2, ZNF177, PHGDH, WDR91, GPRC5A, MMP9, FBXL2, CISD2, BTG2, CLPSL2, PAG1, SEMA3B, PHF7, SMIM1, SAFB, SYT15, SLCO1B1, PER2, RELB, S100A4, HYI, TMEM209, SLC16A6, SHPK, RECK, SUSD2, XBP1, DHRS12, R3HCC1L, MICAL1, KRT83, SLC37A2, TRIM36, SDSL, IQCB1, CXCL16, NIFK, SFXN3, PKDCC, NYNRIN, LMO7, GGTLC2, ANKRD35, YTHDF3, ANXA8L1, IL6, TMEM71, PRR22, GDAP1L1, KIF3C, UPF3B, SLC24A1, RETSAT, ZBTB3, PAX9, RSL24D1, ATP7B, VPS9D1, FLYWCH1, STARD5, MOV10, TIMP3, GADD45G, IFT81, WNK4, MSRB3, RASSF4, RSKR, SPRY1, ARHGEF3, NES, NRG2, FNDC9, PIGS, KRTAP6-3, CCDC186, NUDT2, RASAL2, TPP1, LHX9, KLHDC4, RIMS3, G3BP1, TSN, DENND2B, CMKLR1, ANKEF1, PRKAA2, MIB1, PAWR, SGPL1, PCSK9, JAZF1, ARSI, LONRF2, NAA30, LSM12, DALRD3, TGM2, FRRS1, CDV3, ACOX2, CYS1, RBM41, AHNAK, SIAH1, RGS16, ZNF267, PIM1, SYF2, CA12, PTGFR, ELL2, DECR2, CDC73, CHRFAM7A, MUC1, BEX3, INO80B, ARHGAP21, FAM133B, DNER, PHTF1, STK32C, TRIM7, ABITRAM, CHTF8, PFKFB4, KRT81, FBXO43, SERHL2, VAV1, ATP6V1D, MAN1C1, ANO7, SAXO6, SZRD1, SLC13A3, IL17RE, LZTFL1, C12orf57, RETREG1, GAS2L3, GALM, ITPK1, SEMA6B, ZNF165, TTC23, GALNT5, SNRNP48, ZNF800, ASB2, DDIT4, ODC1, DENND11, PDIK1L, SLC2A10, RAB38, MNS1, COL7A1, PITPNM3, APOL2, NCAPH2, SLCO4A1, DAZAP2, FUNDC2, UBE2W, ZNF789, INHBA, CFLAR, RUNX1, ABL2, PLAT, BBS5, OAZ2, SETD5, KCNE5, NOL10, GSTA4, CAV2, DUSP26, SHANK3, SLC25A19, OLFML2A, PLEKHA7, CSF1R, PLAAT4, ZNF593, CEACAM20, SNX17, TP53I13, NXPH4, KYAT1, ADGRG1, ADCY7, JDP2, SNAI1, MOSPD2, TSC22D2, NRL, ERC2, FZD5, TSPAN12, CCDC47, TPRN, ZMYM6, ETNK1, SPON2, ELMOD1, LFNG, PDK4, ANK1, SLC9A1, PPM1E, PAAF1, FAM184A, ETV1, METTL22, UHRF1, PCYT2, AIM2, PTPRR, THBS2, RAB27B, ASPRV1, COL6A1, SMARCA1, LRRC34, CYB5R2, SPRING1, S100A16, MTURN, SLC25A38, MECP2, AHCTF1, TMEM127, ARHGEF4, BCR, OSBPL8, RPA4, SKA2, TMEM171, POGLUT3, TNFSF13, CDYL, COG1, RPS24, ZNF503, SLC31A2, YY1, ABAT, CD177, HOMER2, COL4A6, ERICH2, ZNF709, CDK5R1, CASKIN1, SLC14A1, ARL9, CSF2, ANKRD30BL, SNORC, NIM1K, PDLIM4, AHNAK2, CIDEC, PLPP6, VWA8, SPEN, CXCL10, KYNU, GPRASP3, PTX3, ARHGAP9, SLC10A3, CEMIP, PPM1J, PPP1R12C, PLSCR1, IL1R1, TBCCD1, TRNP1, OSBPL7, ABCD4, RDH10, NT5DC1, PPP1R3G, TENM1, CNOT12, CXCR3, PPP6R1, ABCA1, VPS37C, ERCC4, MRAP2, ARMH4, CPAMD8, PLAC8L1, BET1, SPTBN2, CFAP70, HLA-DQB1, THOC5, GSTZ1, RNF112, OLFML2B, EXOC3L4, KDM7A, LCOR, RAB33A, PMAIP1, RAI1, STRBP, WFDC2, YIPF6, DCK, NMNAT1, CEBPZOS, TLR3, IL31RA, MAPK9, CTPS2, PRSS3, C17orf58, AGR2, MSTO1, CST1, HOXD1, BANK1, ATF7IP, ZBTB6, TSPAN6, QTMAN, SUV39H1, PIM3, GAGE2B, MAX, NINJ2, ZNF362, MAP1LC3B, RBM15, SNX8, ERBB3, GHITM, CGAS, KCNJ8, PDE4D, SLC25A41, MBD3, CBFA2T2, CACNG6, RAB37, ZSWIM7, PPP1R26, ENDOD1, FBXO2, E2F5, KPNA5, KRT8, LBH, CENPN, BTG1, RAP1GDS1, UBE2B, SYNPO, PAOX, COPZ1, ZNF718, TNS3, AP1G2, UQCC5, DCUN1D5, CBX7, TK2, TMEM68, CUZD1, PLA2G4A, CCL3, KCTD1, CCN1, SYNE3, PPP2R2D, TBC1D2B, REC8, SART1, MYZAP, RTN3, CLPB, TAF8, ITIH4, PI16, SLC3A2, TAF5L, ZFAND5, GJA1, TUFT1, S100A2, ARMC5, APLP1, VAC14, MORC4, RAC3, NUP214, FBXL16, GAA, IQCC, APOLD1, POC5, SRSF6, KLHDC9, PDE2A, PBX1, CPNE1, PRKCE, QNG1, ZNF580, ST7, ZNF646, FBXL22, ERBB2, MALRD1, TRAF4, THAP9, CMTR1, DNAH12, LTK, TESC, CERS6, TMEM154, SUN3, RPS6KA5, CPA4, SSX2IP, MKS1, GRB14, SLC44A1, IGFBP4, CARD19, TDRKH, AFP, LHPP, BRD2, AGPS, PDSS2, IER5, TCF12, SLC4A3, STK26, AKAP8L, VIPR1, SYNC, CREB5, PRPF40B, GSDMB, CYP4V2, ADM, ENPP1, COL20A1, SRD5A3, DNAJB6, KLF7, C9orf85, ACTA1, HSPA1B, CCDC93, TRMT61B, RPS26, IL9R, EBI3, GFPT1, MANBA, C2CD4C, NUDT18, TMEM123, METTL17, NEMP1, INSIG1, CCDC28B, ITPKB, MVB12B, UACA, FANK1, FAM114A1, PSPC1, SACK1A, PPFIA3, FCF1, PITPNA, PLEKHA2, SUFU, MRPS30, ARL5B, CACNG7, WIPF2, TMEM120B, ABCC3, JMY, STMN3, DCTN1, PLXND1, DIPK2A, SLC41A3, GASK1A, SP4, TULP4, SELENOS, PPARG, PIK3CD, H1-10, SPTBN1, DET1, ENTPD3, KCNN4, CBR4, IQCE, RFPL4AL1, TFAM, IRS2, AP1M2, RAB3D, CUL3, MAPK13, TESMIN, NONO, HLA-DMA, ASTN1, BCHE, PIGT, NOP53, CSGALNACT2, BBS4, GNG11, ZBTB1, OOEP, ZCCHC24, TBC1D12, ATXN1, MMP3, BCL2L12, CHIC2, RAD51, RPS29, ZNF460, VLDLR, UBASH3B, TBL2, CYP1A1, PLOD1, RAB30, TNFSF15, ADCY3, GMCL1, GP1BB, KAZALD1, NSFL1C, MITD1, HCAR1, PTPN11, NFYA, MISP, XPA, WDR53, REPS2, NPPB, INHBB, SORCS3, AKR1B10, RRAGD, NPM2, MYEOV, OSBPL1A, PIR, ACVR2B, PPP1R15A, CFH, TMEM139, SLC4A4, SRSF1, ACVRL1, PHF5A, RGS5, CCBE1, DPF3, TMEM88, PPP1R10, PIAS3, PELI2, STRADB, FGF13, TMEM37, PLEKHG4, NDUFC2, TMBIM6, DNAAF19, CASP6, IL23A, PLIN2, GOLGA8A, LZTS1, MAGED4B, ARHGEF35, RPS23, ALDH1A3, SDHC, HBE1, UPF1, JCAD, PIK3C2B, CCNL1, RAP2C, COL8A2, IRX3, SLC25A40, EVL, PNPLA3, PITX2, CCDC15, TGFA, C11orf96, TBXA2R, LSM3, C8orf48, FAM149A, HACD1, DGLUCY, SWAP70, LGR4, GM2A, MRPS33, SCMH1, FBXL14, MAPK1IP1L, TMEM87B, ST6GALNAC3, ERVMER34-1, TTLL5, ALAD, ZSWIM6, APOM, SARDH, RNF180, SVBP, RMND5A, SERPINB8, LY6D, IKBKE, CSF1, IER5L, BMP6, HOXC4, PLP1, IQGAP3, TIMM44, RBM25, MX2, OSBPL2, GTF2IRD2, GGCT, INTS4, C1orf53, LOC728743, CRTC3, MPZL2, LRG1, DCLK2, PCDHB14, NIPAL1, MCAM, PHLDB3, PKP3, SLC16A2, CREBRF, ZCCHC14, CYB561D1, ELMOD3, AKR1C1, SLC1A4, CD22, RTL3, LOC100653133, SCAF11, ATP2B1, ASIC1, EEF2KMT, ENKUR, MDGA1, ATXN10, OTX1, CPS1, MMAB, SEC23B, MDC1, COCH, PNO1, SRFBP1, UTRN, RCHY1, TNFRSF10C, TSTD2, PABPC3, SLC43A2, VSX1, CSKMT, CPNE2, CLEC3B, PHC1, ZHX3, TBL1X, CDK17, HS3ST1, TIGAR, PTAR1, LRP8, PHETA2, MTR, OXTR, PRDM6, RNF141, OSGEPL1, KLHL21, GSTK1, DHCR24, YPEL1, LXN, H2AX, CDKN2AIP, NUP93, NDE1, RPL39L, DZIP1, SPDEF, GPR20, ITGB2, LEF1, NAGK, IFI44, PTGES, LY96, MMP24OS, PTK6, MAP2K6, HSF2, KLF11, BDH1, ADRA1B, PSMC3IP, SAA2, HROB, PCDHB8, USP49, ATP6V0A1, NOS3, DNHD1, NEK10, ST6GALNAC2, GRAMD4, SPIN3, PTGS2, MATN3, CCL2, LSR, C3orf80, CD86, SLC25A34, IL4I1, LCN2, JUP, SALL2, EIF4A2, TET1, TLCD5, IDH3B, DNAH14, DMTN, DMBT1, ELOVL5, PERM1, PDE1C, PGGHG, METRN, VMA21, HSD17B7, GZF1, RPL28, TMT1A, GPER1, KRT86, NIPSNAP3A, ZNF706, HLA-DQA1, SLC6A16, ARHGAP25, DHRS1, GSTM4, UBL3, MTHFD1L, RANBP1, ORMDL1, PRKCZ, SMCO4, UBE3A, MYL5, GPCPD1, FAM25A, SDHAF4, SRPRA, FAM107B, HES5, COASY, MICOS10-NBL1, GCFC2, ZBTB44, DCDC2B, NEURL3, ETS1, MYO18A, PFKFB2, LOXL1, AIMP1, COL9A3, GADD45A, COL5A2, PYCR1, TFPI, ARRDC4, ZNF441, RHEBL1, DNMT3B, ARHGEF5, RAPGEF3, IL10RB, CEP250, ADTRP, OXCT1, RPS27, RUMY1, RAMP1, ABR, NRSN2, ABCF2, MTMR7, EHD2, CLIC3, SLC35E1, BRCA2, LRRC75B, ZNF576, COL18A1, BKGD, FAM133A, PDE7B, DSPP, TSTD3P, CMTR2, GPR179, PSMC4, LARS1, TFEC, RPL27A, PPFIBP2, ZGLP1, FAXDC2, INIP, AQP1, ADAMTS1, YARS2, GPC2, FAM20C, SAMD4A, S1PR3, BICC1, STXBP5, SLC25A33, RERE, ING3, IFIT2, ZDHHC11, IKZF2, CCL20, STN1, CILK1, EPB41L1, PWP1, PHYH, RPS6KC1, KLF12, RNF182, GBP3, DENND3, MORN1, ELAC1, F13A1, GPR85, NSMCE1, CNOT6L, NBPF6, GCH1, TRIML2, ADAMTS6, LEFTY1, CRYZ, TRIQK, OR5L2, MAMLD1, DNAAF2, SLCO1B3, INTS6L, SIDT2, KLHL3, IL7R, NUDT17, PIBF1, DNPEP, OPLAH, SELENBP1, GRIN2D, CCND2, MAGEC2, LSM4, CHIC1, TASOR, CCDC149, FUT1, STARD4, SMC1A, CCDC66, ANKRD37, TIRAP, AKR1B15, SDC3, CABLES1, SUSD5, ACOT8, ASNS, SPNS3, MMP24, HAS2, ANXA10, SH2D1B, RASIP1, KRT19, CYP2S1, PAK6, S100A11, CAVIN2, GRK6, UBE2E3, TNFRSF10D, LCP1, CNBP, DLX1, PANK3, RAB10, TMC5, SH3TC2, GRPEL1, CSF3, DNAH2, NUP58, EIF3F, SHANK2, TXNIP, MYC, PPL, SMAP1, ATP2B4, ACKR5, R3HDM1, TXNDC5, NEIL1, SIRPA, ZNF575, KANK3, ONECUT2, YPEL5, CABYR, HCLS1, VWA1, NECAB3, TTLL1, TMEM79, CCDC30, NUDT21, CRLF2, CTSZ, PECAM1, NCMAP, MALL, RHOQ, APOBEC3F, GPR19, SGO1, APC2, NLRP2, SBSN, ACSS1, KIF1B, MID1IP1, CAVIN3, RARRES2, FBLIM1, MASTL, HAUS2, FBXL20, C2CD2L, PRDM16, PIGB, SLC6A9, CTSV, PRSS22, ANAPC15, CDHR3, ADGRV1, PF4, TMEM14A, FAM124A, TLCD1, IDE, RGP1, SLC16A5, CTH, RTL8B, LOXL4, FBLN1, MILR1, ANGPT1, CCDC85B, KRT15, ADAMTSL4, SAMD9L, UBE2D3, PTCD3, RGS2, P3H2, APH1B, SDHA, ADAMTS17, DENND2A, TIGD3, TMEM120A, ETNK2, TMSB10, RPS16, ZNF174, CCDC167, B3GNT8, LRP6, CLCF1, ZBTB34, RAB4A, CYTH4, ESCO2, CADM1, METTL4, S100A13, RIGI, STC1, H4C8, NRK, DDX41, HTRA1, YPEL2, FBXO28, ZNF502, KLHL11, FAM24B, PCDHGB1, TRIM3, STAU2, SHC3, FGFR3, CPT2, KCNK5, CRYBB2, ZNF837, THAP12, RHOJ, RBL2, PRAMEF5, OASL, HIVEP3, SERPINB1, OSBPL5, PPFIA4, WDR62, RUMY4, SYCE2, MST1R, ZCWPW1, ZSCAN12, CIITA, PPARGC1B, USP31, AP3M2, ZCCHC2, LRRC61, ZG16B, ANXA1, HLA-DMB, IL18, VAMP5, TKFC, MACIR, EPC1, VSIR, ENTPD7, SEMA3A, ARG2, ARFGEF3, TFF2, LSMEM1, TP53I11, ANKRD11, SIGLEC15, AOC3, NMRAL1, BRD4, FNIP1, C12orf75, NT5C3A, MLPH, HEG1, GLYCTK, FAM221A, RPL21, PEX11A, TSC22D3, TMEM98, SLC22A15, NDUFA10, FCGBP, PIERCE1, SPCS1, NUF2, KCNJ14, RFLNB, RNF217, MT1F, RAB42, ATRIP, ZNF230, RDM1, HLA-DPA1, ZNF844, CDKL3, NFE2, DYNLT1, NIT1, SNX30, SERPINA1, DOCK9, DTL, FNDC4, MYL6, FOXO4, MSH4, CHD5, SLC25A25, NEURL2, SENP1, RPS6KA2, TMEM121, PLB1, FBXL17, ANKHD1, DNMT3A, CHM, CCNL2, ENOPH1, MANBAL, ZNF701, C11orf86, THUMPD1, HNRNPLL, CWC22, KLHL4, ZNF433, DQX1, RHOBTB1, ZNF326, FIG4, IFIT1, U2AF1L4, SEH1L, CAPS2, CSNK2A2, C1R, MAP3K2, RBM45, NIPSNAP1, SOCS1, ECI2, GSG1, NDRG4, GTF2I, MXI1, STX3, PON3, NTSR1, RRAGB, RSAD2, TMEM91, PARP3, PDCD6, PLCB2, MAFG, RPA1, EIF4ENIF1, ARHGAP5, DCLK1, KRT7, NOMO1, AKAP12, SERPINB6, FOXQ1, NR6A1, CD70, ZNF814, COL1A1, YAF2, CLEC11A, SLC7A5, RASGRF1, SERPIND1, CLEC2B, SIK2, PADI1, LYPD1, CALCR, PCDH1, SPOCD1, SEC14L4, BTC, IFT122, TSNAX, GBP5, MPP4, FAM91A1, IGF2BP3, CLEC18B, LRRC2, FBXL18, RIPK4, FSIP2, MYCL, FBH1, ING4, RBM4, RPL17, NOD1, PLAU, GATA6, SKA3, IGF2, UFC1, CST7, SUDS3, CTSC, LONRF3, LAMC2, COMTD1, FGD3, FAM120B, PDE8B, MATN2, IMP4, CLIC5, UTP23, TRA2A, CDA, ACYP2, VSTM1, CAVIN4, TCEAL5, TNFSF4, PIAS4, KRT18, USP21, ATF3, IGFBP6, MGAT4A, VSIG1, CAMLG, DDX6, GCC2, PAQR3, CELSR1, NDUFV3, AOPEP, PGM5, PAIP2B, NUDCD1, TNS4, RPS6KA4, LIAT1, HOXD3, ATP6V0A4, USP30, HR, PLEKHG5, HUS1, SRPX2, EIF4G3, HSD17B4, PDE4B, HHIP, CCNB1IP1, THEM4, TRIP13, PPM1K, CYP3A5, ADM2, ZNF630, API5, GPR137B, SNCB, TPRA1, GPRC5B, CHRNA7, UPK3A, NALCN, RBM3, MAP3K8, SLX9, HDAC11, C6orf141, IL11RA, FIGNL1, ZNF652, KRTAP19-8, TNRC6C, PRPF8, FFAR4, IGFBP1, TRPV2, C3, PTPN14, CBY1, MTX3, HKDC1, SLC29A3, SERPINB9, TCP10L, SETD4, CD24, ZC3HAV1, SNTB2, FBXO36, ZFP69, LDAH, CEP97, FIS1, FTL, ABCE1, P2RY2, EML1, DNAJB9, H2AC1, CCDC82, LEPROT, SLC51B, MYLK, RRAGC, PMS1, ASS1, FOLR1, IFIT3, ADGRG2, HLA-DPB1, RSBN1, GYG1, SPACA6, PDE4DIP, ZNF625, NPHP1, NEDD9, OPA3, GPANK1, FLOT2, BCL6, C19orf25, TMEM242, MYLK2, HS3ST3B1, N4BP2L2, CHPF, ARHGAP40, NRG1, HEY1, HSPA5, TTC31, SORL1, KAT2B, RHBDL2, B2M, PLD6, RTP4, ZNF878, NTF3, RPRML, IGFBP3, NUTM2D, HSD3B7, SLC7A1, SPINK1, FCRL1, BORCS7, ZRANB1, GNPNAT1, TRAPPC12, GPSM1, SLC7A11, CHCHD10, RASL11A, CARD6, DUSP5, CPLX2, IGFBP2, RECQL5, MID2, COQ10B, CENATAC, BRIP1, PRRT2, LCMT1, C8G, HLA-DOB, ALPP, PLA2G4C, KRTAP2-3, GPR155, RAB26, MRPS6, SCG5, ALDH5A1, PTPN4, ALAS1, HLA-C, TRIM14, PDE9A, COL13A1, ADAP1, LZTS3, IL11, MIS12, GSTM2, RGL3, SLC30A3, SCAI, ZNF512B, SLC25A29, GUCA1B, ANKRD36, ESS2, QTRT2, IZUMO4, HEATR5A, WFIKKN1, HDX, PBX3, RND3, MYADM, FMOD, FGF1, ADAP2, OTUB2, ALDH3A1, ZKSCAN7, ZNF805, POLR2D, ANKRD36B, NANOS2, FLOT1, PLCE1, HOXB5, MSANTD3-TMEFF1, PNPLA4, TOMM34, RBM47, KIF3B, B3GNT4, C1orf21, CST2, NUDT3, ITGB4, CCR7, ECE2, CYBRD1, HMGCL, RCSD1, HMGN3, DNAJC22, PYROXD2, FAM168B, METTL16, TOMM20, SRGAP2B, DNAJA2, PIGW, ZMYM3, HPDL, PIP4P2, FARS2, ARHGEF9, BCAP29, HIP1R, TNS1, NGEF, NPAT, TP53I3, WWP2, CCDC144A, GPAM, TFPI2, KREMEN1, CGNL1, BST1, TPBG, SNCG, BEST4, RMI2, TRMO, HDAC8, ACCS, RASD1, RAP1GAP, ZNF322, ST7L, DNAJC6, HLA-DRB4, APOE, SCML1, TNC, FKBP1B, KCNAB2, IFITM10, ZNRF2, IPO13, BLZF1, CSRNP2, S100A6, HDAC2, CNST, CCDC97, COL9A2, TSGA10, GTF2IRD2B, YRDC, ENTPD8, GRIP1, SERF2, DR1, FBXO44, CYB5R4, NOX5, GAN, SNX16, GRB10, TRAF1, TRIB3

Column: 41598_2019_50140_MOESM2_ESM.xlsx-UP_-_FC_PALBOCILIP_vs_DMSO-Unnamed_5
Caption: mRNA expression profiling and pathway analysis. As shown in Fig. 4a and Supplementary Table **2**  supplementary table 2
Genes (1057): SKA1, CDT1, LAT2, DENND6B, HAUS5, BATF3, NEURL3, BLM, FAM24B, MDFIC, CENPH, CERCAM, RBBP8, ABCA1, CENPE, PSRC1, ADAMTS9, DDB2, NEK6, PCNA, HNRNPD, TAF12, F13A1, MT-ND6, PSIP1, MNS1, SLC16A6, DNMT3B, CHN2, RPS23, SLF2, MXI1, FBXW10B, DIRAS1, ZG16B, PRR11, ZFYVE28, SPDL1, CHURC1, STAT4, CENPU, CCND2, PORCN, OAS2, SGO2, SORCS3, EVC, TNFRSF6B, ADGRF5, MCM2, TRDMT1, ARHGEF37, HNRNPA2B1, FKBP5, DSCC1, H2AC4, ASF1B, CT47A11, H2AC14, H4C11, TMEM106B, DNAH5, TNFSF10, C17orf107, FBRSL1, DLX1, TSPAN33, TLCD4, SHANK2, LOXL4, FANCA, H3C10, ZBTB2, CDCA7, LSS, CDC25C, LRRC24, ADM2, WNK2, BIRC5, SELENOT, ERCC6L, SMIM14, H3C3, ADAMTSL4, PSG5, RUMY4, REEP6, LYPD1, KNL1, ASRGL1, CDCA8, XK, MMP24, DNAH14, BUB1, ZSCAN5B, EXD3, PNPLA7, SELENOM, PTGS2, IFITM10, H2AZ1, RSPH1, FAM234A, WEE1, CEP55, CYTH4, JADE1, PPARA, NUDT21, GNL1, RAD54L, SH3YL1, RSAD2, CATSPERE, MKI67, NPDC1, ALS2, RCSD1, IL6, MASTL, SRSF1, RRM1, DBNL, ARHGAP4, FAM111B, MCUB, OTUD6A, SKA3, DHFR, MMP1, TUBA4A, DLGAP5, ZBTB4, SACS, CACNA2D1, DNAJC9, LGALS9C, PXMP4, SYTL4, MYLK4, H2BC11, SAXO6, ANKRD36B, EEF2KMT, GMFG, IGFBPL1, HLA-B, ATXN1, PTN, NXF3, SRRT, EIF2B5, TRA2B, TMEM167B, TST, FN1, CITED2, CSTF2, SLC46A1, C2orf81, CENPO, KPNA5, H1-0, ACKR5, TNKS, YTHDF3, METTL22, VPREB3, LBR, FAM117A, CCDC34, LY96, TOE1, BTN2A1, MINDY4, DNASE1L1, KDM5B, HNRNPH3, H4C12, KRT86, RTKN2, RANBP1, H2AC20, ERC2, APOE, MMS22L, PFKFB2, NRBP2, C12orf76, SFMBT1, ARRDC4, MCM6, ST3GAL5, CCL3, TICRR, TRIM7, CHAC1, RRM2, PRIM2, H2AX, U2AF1, MIS18A, NUP62, TCEA3, HPDL, POLE2, E2F2, SYNE3, H4C15, WDHD1, CCL2, DHRS12, IQGAP3, LYRM9, POLA1, LY75, PRTFDC1, RAD51D, RDH10, SSX2IP, COL4A6, H3-5, NRGN, CENPA, EMG1, TEDC1, ZBTB20, TPX2, MT1X, DEFB4A, MRAS, RBL1, KIF20A, PLAT, GINS1, DHRS2, E2F8, N4BP2L2, TROAP, METTL21A, PARP1, STMN1, YWHAE, UNG, EMC9, XRCC3, RNASEH2C, SAP30, COL4A5, BCLAF3, MCM10, H2AC12, POLD3, SLC1A1, CBX2, TEDC2, NME5, SMCO4, SAT1, ZBED11, TMEM71, SERF2, CYREN, KRT39, TEX30, ERVMER34-1, SIAE, CLSPN, OBSL1, LRRC34, H2BC21, TRPV1, NMRK1, NOTCH3, GRN, MCM5, RFC3, FBXO43, H4C3, USP9X, CGN, CCNB1, CPLANE1, SLC67A1, ARSD, NASP, SLC6A13, SMC4, IDUA, C17orf67, HAUS1, FMO5, EXOSC2, SP5, SPC24, PTTG2, PCLAF, TFAP2C, BCL2, TXNIP, ARPIN, PRC1, VIPR1, KIF15, TNFSF15, CENPQ, ALDH3A1, LDAF1, HLA-C, CDC25A, POC1A, EXO1, WDR76, GSDMB, SARDH, DYNLRB2, CRABP2, MCM7, SSRP1, UBD, TRIM54, PIMREG, PRDM1, VSTM2L, WIPF1, KLRC4, MYBL2, GINS3, CDK2, ENO2, CEP152, CPQ, HSPG2, TOP2A, CDCA2, RAB38, SLFN13, OIP5, RACGAP1, DYNC2I1, ANGPTL4, SGO1, KRTAP3-1, NR2C2AP, ZNF837, CDKN3, LRRC56, RAB26, PCDHB10, MXD4, NDUFC2, NEURL1B, BCKDHB, ESCO2, RAD51AP1, SLC37A4, CFLAR, HES5, DHRS13, RECQL5, GPR155, KAZALD1, APLN, COCH, C11orf86, NOX5, FBXO36, EEF1AKMT2, AK9, TMEM88, IDO1, TRIM66, CFAP96, ARG2, PCDHB9, IL1RN, CRAT, XRCC2, IGIP, RAD51C, NECTIN1, DNAJC16, ORC1, KLRC3, LRRC73, CHEK1, VSTM1, EME2, C9orf152, PMEPA1, TMEM8B, H3C4, PRKAR2B, ZNF83, FBXL20, TSACC, PEX11B, CFAP70, FANCI, APC2, SPINK1, CTPS1, KRTAP19-5, IL1B, APEX1, ZNF44, OAS3, DSN1, ADGRD1, GPNMB, CCN5, OSCP1, VASH2, CHAF1B, MYB, MCOLN3, TMEM74, ABHD3, MXD3, HLA-DQA1, DCBLD2, ATP23, ARC, UBE2S, SRSF7, ZNF157, PLB1, PSG9, TFF3, ARHGEF16, TRMT5, MYO19, ASPM, H2AC6, KIF20B, TMIE, TMEM97, TSPAN10, SLC2A10, H3C13, RHEBL1, CASTOR1, SUV39H1, CENPK, NAT10, PCDH7, FIRRM, MEGF8, CXCL16, RPRD1A, ITIH4, CCNG2, RGS9, GARNL3, H4C2, WDR62, MAN2A2, CFAP251, RHOJ, GABPB1, H3C8, GM2A, CDC7, ZNF488, CYP1B1, CDKN2D, WWOX, YPEL2, MMAA, PNRC1, LIAT1, ADAMTS14, JPH1, ACOXL, ZDHHC8, AFDN, ABLIM2, HMMR, TMEM121, SF3B2, TRAPPC6A, CEP57, FAXDC2, NRM, BRI3, CLSTN3, TMEM242, DDX55, TMEM80, WDR82, CALCOCO1, PHF19, DEPDC1B, DOCK10, KIFC1, MIEF1, SPAG5, PBXIP1, AURKA, MDK, H1-4, CRTAM, TRPC3, CABLES2, DEPDC1, RNPC3, IQSEC2, CARD9, PLXNA3, TKFC, TMEM187, H4C4, MBOAT1, COL20A1, OLA1, THRA, PNMA2, TIPARP, PATL2, NIBAN1, RASD1, GAS2L3, COPZ2, CNTNAP3, RASA4, SORD, CSF1R, B4GALNT1, PSMC3IP, SNAI2, APOBEC3B, CDAN1, GTSE1, ARMH4, HELLS, TACSTD2, MELTF, CIITA, PGAP2, RAD21, ODAPH, PRLR, CAPS, SNX8, BUB3, EEIG1, HLA-DMB, ECPAS, AMT, PGF, TLR5, KLK1, PSMC5, NUP155, SDSL, DUT, REEP1, BBS1, HSD11B1L, HLA-DOA, CDCA7L, ORAI3, RAD1, EXOC6B, F2RL2, RAD51B, BORA, DDX11, H2AZ2, C3, H2AC17, H2AC13, IL1A, LRRC75A, WASHC2C, SIK1, FEN1, HMGB3, PLCXD1, SEC31B, MANBA, TDRKH, RASSF2, TCF19, HAUS8, HMGN2, ZFPM2, INHBA, KLHDC9, CHTF18, CPNE7, HJURP, RNF207, SLC27A1, ITGB8, CTF1, ABAT, DENND5B, RUMY1, ZNF367, FAM228B, KCNK12, SLC13A3, CDH3, MELK, ARHGEF39, CSGALNACT1, TRIM36, ZWINT, CCNL2, PIM1, CNTRL, NCS1, NTN5, CENPW, SSPN, CHAF1A, ENTPD2, MMP3, TGM2, C19orf18, EAF2, AQP1, POLQ, H4C16, YPEL4, MAP1LC3B, MYLK2, NCAPD2, ABCC6, CHRNA7, PEX11G, QNG1, NEK2, GPRASP1, NTNG2, SLC17A5, VASN, RAB5B, BRIP1, PAQR6, HLA-DMA, H2AC15, FMOD, FBXO2, SCEL, RSPH3, SLF1, GPR35, CDC6, PDGFRL, INAVA, TMSB4X, DIP2A, ZNF425, HLA-DRB4, SLC25A41, GINS2, OSBPL1A, TAF5, GOLGB1, ATP7B, TFF2, RIMKLB, SERTAD4, TNFRSF25, DORIP1, TUBA3C, TNFSF4, TNRC6C, BCKDHA, IQCN, COBLL1, SEZ6L2, TUT7, SCARA3, LIG1, FUCA1, DNAH12, ARRDC3, RDM1, LMNTD2, CXCL11, PGD, H3C7, H3C2, NCAPH2, SPC25, KCTD4, CD59, PRIM1, CCL20, FANCD2, HLA-DRB5, GARIN5A, ABCC3, HLA-DPA1, HLA-DRB1, CCNE2, NLRP3, CHRFAM7A, C1RL, TMEM106C, SH3TC2, USP37, PLK1, PODXL2, SCLY, CCDC191, ARL3, H3C12, MAST1, CENPN, KIF2C, ICAM5, ADGRV1, ERCC4, NOP56, LIPA, LRRC26, TCAP, RPS6KA5, ANKHD1, GCH1, H3C6, SHISA3, CDKN2C, KIF14, CDCA3, SPEG, FBXO32, NSD2, CLDN1, NLE1, IFNLR1, ANLN, AHNAK2, H4C13, LRRC20, OPN3, ENTPD3, ATAD5, SLC2A14, MIMS2, MSH2, CATSPER1, CFAP300, LY6K, CALML4, HLA-DQB1, ZBTB16, WWTR1, ZBTB1, SPTLC3, RFC5, THBS3, FANCG, HBG1, EFHB, THSD4, CTSV, UBE2T, ATP7A, ARHGAP11A, PTTG1, CFP, ID4, HAUS2, NSFL1C, KLHL24, RTEL1, HIRIP3, HID1, HNRNPDL, PDLIM3, SLC26A7, MIOX, H2AC1, MOXD1, SHPK, YPEL5, SPACA9, SPIN4, C1S, HDAC9, FGFBP1, GTF2IRD2, CDKL5, TADA2A, PADI1, CEP85, GASK1B, NUF2, CA2, FAM111A, H1-3, ESPL1, KIF23, CDC45, SACK1D, H4C6, TFPI, MANSC1, NCAPG, SCMH1, HASPIN, PKMYT1, CLIP4, STAG3, TACC3, TBC1D31, UBE2C, SLC47A1, ARHGAP11B, CTDSPL2, TRPM4, RPS29, CDCA5, PSG8, XCL1, ARSI, LOXL3, DTL, JAK3, H4C1, CSRP2, HPS1, HMGB2, NES, FAM110A, MCM3, RIBC2, CKAP2, BTG3, CPA4, L3MBTL1, MND1, RFC4, OSBPL7, NDC80, SCG5, TSNARE1, HLA-DRA, LURAP1L, H3C15, TPP1, CARD8, ARPC4-TTLL3, RASAL3, ARHGAP19, EZH2, DEK, ISOC1, OVGP1, TYMS, ZNF736, CYBA, CDH18, E2F1, TAF9B, CHPF, EMP2, DNHD1, SEL1L3, FUBP1, GPSM1, BEST4, RPRML, UCN2, ARIH1, MSANTD3, NUSAP1, EVI2A, KIF11, FAHD1, KDELR3, ZNF511, FOSB, H4C9, LACC1, BTN3A1, ZBTB47, AKR1C1, DHX9, MCM8, ANXA11, SKP2, MIA3, TCP11L2, PNPLA4, RIMS2, FKBP7, GPR137C, NUPR1, SFN, BARD1, PACS2, MEF2D, CYB561D2, BLZF1, HPSE, CD83, KLHDC1, CIT, NOXA1, TAF8, CENPM, KRT34, ACAT2, EXOSC9, TNXB, ILF3, PIGZ, CENPF, CARF, KIF4A, BUB1B, IL11, CCNA2, TMEM200B, STK31, SOD3, KHDC1, ASIC1, IFT43, UBR7, MEGF6, SP100, SPNS2, ATAD2, GMNN, DDX39A, GAGE2B, MRNIP, H4C8, TSGA10, DOCK2, ZNF862, RAD51, TTLL1, HSPA2, SHCBP1, ZNF600, NEK10, H2BC3, RABAC1, SIGLEC15, UHRF1, RASL11A, KCTD21, ERMAP, NRG1, BBOF1, SOST, CCNB2, PSORS1C1, EXOSC8, ECM1, CST3, OTULIN, LMNB1, CCP110, UCN, PAX8, KNTC1, MRM2, RPL27A, NMU, TP53INP1, TK1, CREBRF, ERICH2, PLA2G4C, TCTN1, TM4SF5, PCSK4, RECQL4, HLA-DPB1, PIF1, FOXM1, CPD, ZNF396, PLA2G15, SUSD2, USP1, TMEM120B, AFAP1L1, VSX1, ANKRA2, MAPT, ELP6, SPON2, AKR1B10, GABARAPL1, SRSF3, PBK, NMNAT2, LRR1, RMI1, TJP2, ANP32E, ZNF623, H2AC11, KNSTRN, DYNC2I2, SOHLH2, JCAD, ARMH1, CACYBP, CTSO, FGD4, SFXN2, SYT1, DTWD1, SSR1, MCM4, CYLD, TPCN1, RPS6KA2, ARHGAP27, PODNL1, LZTS1, SNCAIP, FBXO5, LEF1, TMPO, GAA, CENPI, KCTD9, HMCES, CTCF, ARSG, BPHL, TIPIN, ZDHHC11, CDK1, VWCE, SANBR, ARTN, RPL28, ACOT9, CXCL10, CCBE1, HDGFL3, FRRS1, RFC2, TRIOBP, SECTM1, CHRNA5, HNRNPH1, HMSD, RNASEH2A, ASS1, GGPS1, CPEB2
